Source: Rummagene, which extracts columns of genes from supplementary tables. Genes are given as human symbols even where the study used another organism, and not in the table's order.

Genes (980): AAGAB ABAT ABCA12 ABCA6 ABCA8 ABCB11 ABCD2 ABCG2 ACBD6 ACER2 ACSBG2 ACSL3 ACSL5 ACSM3 ACTR3B ACTRT2 ACVR1 ACVR1C ADAM10 ADAMTS2 ADAMTSL1 ADAMTSL2 ADARB2 ADCYAP1R1 ADGB ADGRL4 ADGRV1 AFF1 AGPAT5 AGR3 AHCTF1 AKAP11 ALDH1A1 ALDH1A2 ALDH1A3 ALDH3A2 ALKBH3 AMER2 AMPH ANK2 ANKRD10 ANKRD13C ANKRD50 ANKRD7 ANKS1B ANP32A ANP32B ANTXR2 AP3B1 APBB1IP ARHGAP24 ARHGAP6 ARID5B ARK2N ARL15 ARSB AS3MT ASAP2 ASIC2 ASTN2 ASXL3 ATE1 ATG10 ATP11C ATP12A ATP13A4 ATP2B2 ATP6V0D1 ATP7A ATXN7L1 B3GNT2 B4GALNT2 BANK1 BARX1 BAZ1A BBS9 BCAR3 BCHE BDNF BFSP2 BHLHE40 BLCAP BLOC1S5 BMP3 BMP6 BMPER BMPR1A BMPR1B BMS1 BNC2 BTC C12orf75 C18orf54 C2orf80 C8orf34 CA8 CABS1 CACNA1A CACNA2D1 CACNA2D3 CACNG4 CADM2 CADPS2 CALB1 CALCRL CAMKMT CAP2 CAPRIN1 CARMIL1 CCBE1 CCDC15 CCDC30 CCDC7 CCDC71 CCL18 CCNY CCNYL1 CCR3 CCSER1 CD109 CD5 CD58 CDCA7 CDH10 CDH12 CDH13 CDH18 CDH19 CDH4 CDH7 CDH8 CDK14 CDK15 CDKAL1 CEBPG CECR2 CEMIP2 CENPU CERKL CERS6 CFAP263 CFAP299 CFAP77 CHCHD4 CHD2 CHN2 CHORDC1 CHRNA7 CHRNB3 CIMAP2 CKAP2 CLASP2 CLCA2 CLDN12 CLDN14 CLDN3 CLEC2L CLEC5A CLEC6A CLIC5 CMAS CMSS1 CMYA5 CNDP2 CNOT4 CNTN4 CNTN5 CNTNAP2 COBL COG4 COL19A1 COL24A1 COL28A1 COL4A1 COL6A6 COMMD7 COP1 CORO2B COX7A2 CPB1 CPE CPED1 CPNE4 CPQ CREG2 CRISPLD1 CRMP1 CRTC3 CSMD1 CSMD3 CSNK1G1 CTH CTHRC1 CTNNA3 CTNND2 CTXN3 CUL4B CWC27 CXCL12 CXorf38 CXorf51A DAB1 DACH2 DAG1 DAPP1 DCC DCDC1 DCK DCLK1 DCLK2 DEGS1 DET1 DEUP1 DGKB DGKG DGKI DIAPH2 DISP1 DKK2 DLC1 DLD DLG2 DMD DNAH14 DNAH5 DNAH6 DNAH7 DNAH8 DOCK7 DOCK9 DOK5 DPP10 DPP6 DRAM1 DRD3 DSCAM DSE DYNC1I1 DYNLRB1 EARS2 ECE1 EDARADD EDIL3 EEF2 EFEMP1 EIF2B3 ELAPOR2 ELL2 ELMO1 ENAH ENOX1 ENTREP2 EPDR1 EPHA3 EPHA6 EPSTI1 ERBIN ERG ESCO2 EVA1A EXT1 EYS F10 F13A1 FABP12 FABP2 FAM110B FAM110D FAM13A FAM156B FAM168B FAM170A FAM174A FAM184A FAM20A FAM81A FAR2 FARSB FAT3 FBLN1 FBP2 FBXL13 FBXL2 FER1L6 FERMT1 FGF12 FGF13 FGF18 FHIP1A FIRRM FKBP15 FMN2 FMNL2 FNDC1 FOLR1 FOLR3 FOXI2 FOXJ2 FOXJ3 FOXK1 FOXO1 FOXP2 FRAS1 FSTL4 FSTL5 FURIN FXN FYB2 FYN GABBR2 GABRB3 GALNT14 GALNT17 GARIN1A GASK1A GCNT1 GCSH GFPT2 GGACT GGCT GGTA1 GIGYF2 GIMAP5 GJD2 GLCE GLIS3 GLP2R GLRB GMDS GNA12 GNAI1 GNG2 GNGT1 GNS GOLM2 GP5 GPATCH2 GPC5 GPD1L GPHB5 GPR149 GPR45 GRIA4 GRID2 GRIN3A GRM7 GRM8 GSPT1 GTF3C3 GTF3C6 GTSF1 GUCY1A2 HACD2 HACE1 HAPLN1 HCCS HECW1 HEMK2 HERC3 HFM1 HINT1 HKDC1 HMCN1 HMGB1 HNRNPLL HOMER2 HORMAD1 HPD HPS3 HPSE HSD17B11 HSD17B2 IARS2 IDO1 IFT122 IFT27 IFT80 IKBKB IL1RAP IL2RA IMMP2L IMPA2 INCENP INSIG2 IPCEF1 IPO5 IQCJ-SCHIP1 ITGA1 ITGA4 ITGA8 ITLN2 ITPR2 ITPRID1 KASH5 KAT6A KCNA7 KCNAB1 KCNB2 KCNE3 KCNH7 KCNH8 KCNIP1 KCNIP4 KCNJ6 KCNMA1 KCNT2 KCTD2 KCTD8 KDM4C KDR KIAA0825 KIAA1549L KIF20B KIF24 KIF3B KIN KIRREL1 KIT KLHL1 KLHL27 KLHL32 KLK5 KPNA1 KPNA4 KRTAP21-3 LAMA2 LAMB4 LANCL1 LAPTM4B LCP1 LDB2 LDHB LEPR LEUTX LHFPL2 LHFPL3 LHFPL6 LIMCH1 LINGO2 LMO1 LPP LRMDA LRP1B LRP2 LRRC3B LRRC4C LRRC69 LRRC7 LRRN1 LYPLA1 LYST MACROD2 MAGI1 MAGI2 MAGI3 MAMLD1 MAN1A2 MAOB MAP3K13 MAP3K9 MAP4K4 MAPK10 MAPRE2 MARCHF1 MARCO MAST2 MAX MBP MCM10 MCM2 MCTP1 MCUB MDGA2 MECOM MEF2C MEGF9 MEPE MGA MGAT4C MGAT5 MGAT5B MICAL2 MICAL3 MICU3 MINDY4 MISO1 MITF MKI67 MMP19 MMP20 MOK MOXD1 MPEG1 MSH3 MSRA MSS51 MTAP MTMR7 MTUS2 MYCT1 MYH13 MYH9 MYMK MYO10 MYO3A MYO3B MYO5C MYOM3 MYOT NAALADL2 NABP1 NALCN NALF1 NAV2 NCALD NCEH1 NCKAP5 NCMAP NDFIP2 NDRG1 NDRG2 NDST4 NDUFA10 NDUFA12 NEB NEDD1 NEDD4L NELL1 NELL2 NEMF NF1 NFIL3 NGF NHSL2 NIBAN1 NID2 NKAIN2 NKX2-5 NLRP1 NME7 NMUR2 NOD1 NOL11 NOL4 NOS1AP NOTO NPAS3 NPLOC4 NPR2 NRG1 NRG3 NRK NRP1 NRXN3 NSMCE2 NSUN4 NTM NTRK2 NUP155 NXPH1 NYNRIN OBP2B OBSCN OCRL ODAD2 OGFRL1 OLA1 OPCML OPRK1 OPRM1 OR13C9 OR13G1 OR14I1 OR2W3 OR51F1 OR52E2 OR5B12 OR6C3 OR6K2 OR6K6 OR9K2 OR9Q2 ORC5 OSBPL10 OSBPL1A OSBPL3 OTOL1 OVCH2 OXR1 P4HA1 PABPC3 PACRG PADI6 PALM2AKAP2 PAM PAN3 PARD3 PATL1 PBK PBRM1 PCDH10 PCDH15 PCGF5 PCGF6 PCM1 PCMTD1 PCNX1 PCSK5 PDE1A PDE1C PDE4B PDE4DIP PDE7B PDGFD PDLIM5 PDZD2 PDZRN4 PFDN4 PHF21A PIAS2 PIGN PITPNC1 PKD1L1 PKHD1 PKHD1L1 PKNOX2 PKP2 PLA2R1 PLCE1 PLCH1 PLEKHM3 PLEKHS1 PLPP1 PLPP4 PLSCR4 PLXNC1 PNLIPRP3 PNMA8A POLA1 POPDC1 POTEA POU4F2 PPA2 PPARG PPM1H PPP1R13L PPP1R17 PPP2R5A PPP2R5E PRCP PRDM5 PRIM2 PRKACB PRKCA PRKCE PRKG1 PRKN PRLR PRMT3 PRP4K PRPSAP2 PRSS12 PRSS38 PRTFDC1 PSD3 PSMD1 PTCH1 PTGDR PTH2R PTPN2 PTPN9 PTPRA PTPRD PTPRJ PTPRM PTPRN2 PTPRT PURB PXDNL QRSL1 RAB20 RAB38 RAB3C RAD51B RALGAPB RALYL RAPGEF4 RASGRP3 RBMS3 RBMX2 RBPMS RC3H1 RCN1 RELN RFX8 RGS7 RHOB RHOU RIMS1 RIPOR2 RNASEH2B RNF145 RNF150 RNF169 RNF38 RNGTT RP1 RPA2 RPH3AL RPIA RPL17-C18orf32 RPL39L RPN2 RPP40 RPS20 RPSA2 RPTOR RRAS2 RRP12 RSF1 RSL24D1 RSPRY1 RSRC1 RSRC2 RUBCNL RWDD3 RYBP SACK1B SACM1L SAMD12 SCCPDH SCG2 SCHIP1 SCN2A SCOC SDHAF3 SDR42E1 SEC14L1 SEC63 SEM1 SEMA3A SEMA3E SEMA5A SEMA6A SENP7 SERAC1 SERINC5 SGCD SGCZ SGIP1 SH3BGR SH3BP4 SHCBP1L SIGLECL1 SIK3 SKA1 SKA3 SKIL SLC12A1 SLC12A8 SLC13A2 SLC14A2 SLC16A9 SLC17A2 SLC18A1 SLC1A1 SLC24A3 SLC25A18 SLC26A7 SLC27A6 SLC28A2 SLC2A14 SLC2A5 SLC2A9 SLC30A10 SLC30A7 SLC30A8 SLC36A4 SLC44A5 SLC4A5 SLC5A8 SLC7A1 SLC9A2 SLC9A6 SLCO1C1 SLIT3 SLITRK1 SMARCA2 SMG1 SMU1 SND1 SNTB1 SNX24 SNX25 SNX32 SOCS5 SOCS6 SOX5 SOX6 SP100 SPAG16 SPAM1 SPANXC SPARCL1 SPATA13 SPATA17 SPATA7 SPEF2 SPINK5 SPOCK3 SPTA1 SPTBN1 SRFBP1 SRRM3 SSBP2 SSTR1 ST3GAL1 ST6GALNAC3 ST7 ST8SIA5 STAU1 STK10 STK38L STK39 STPG2 STT3B STXBP5L SULF1 SUMF1 SUN3 SUPT20HL2 SUSD1 SUV39H2 SV2C SYN3 SYNPO2 SYT1 SYT14 SYT17 SYT9 SYTL5 SZT2 TAB2 TACSTD2 TAF13 TAF1B TAF4 TAFA2 TAFA4 TARBP1 TAS2R7 TBC1D2 TBC1D22B TBC1D5 TBCA TCERG1L TCF7L1 TCOF1 TEAD1 TECRL TENM3 TERB1 TFAP2B THADA THSD4 THSD7B TIPIN TKFC TLCD4-RWDD3 TLL1 TM6SF1 TMC5 TMEM106B TMEM132C TMEM132D TMEM150C TMEM156 TMEM170B TMEM178B TMEM243 TMEM45A TMEM74 TNFRSF21 TNK2 TNNI3K TNRC6C TOR4A TOX2 TP63 TPCN1 TPD52 TPK1 TPT1 TRDN TRHDE TRIM2 TRIM33 TRIM5 TRIM51 TRIM58 TRIM67 TRIM9 TRPC4AP TRPC6 TRPM3 TRPS1 TSGA10 TSHR TSN TSPAN10 TSPO TTN TULP4 TUSC3 TWSG1 TXLNB TXNRD3 UACA UBE2E3 UBE2QL1 UBE3D UCMA UGCG UGGT1 UGGT2 UGT2B7 UGT8 UHMK1 UNC5D URI1 USH2A USP32 VAV2 VIT VOPP1 VWA8 WARS2 WASF1 WASHC2A WBP1L WDFY4 WDR25 WDR27 WSCD1 XIRP2 XKR4 XPNPEP1 XRCC4 YAE1 YES1 YTHDC2 YTHDF3 ZBTB20 ZC3H12C ZC3HAV1 ZDHHC13 ZDHHC14 ZFP90 ZFPM2 ZGRF1 ZMYND8 ZNF341 ZNF343 ZNF385D ZNF415 ZNF429 ZNF443 ZNF521 ZNF529 ZNF536 ZNF623 ZNF711 ZNF721 ZNF780A ZNF831 ZNF845 ZNF90 ZSCAN18 ZSCAN29 ZSCAN9
Column: 12864_2021_8085_MOESM2_ESM.xlsx-supp_table_6-Supplementary_Table_6_Genes_analysed_for_pMEI_and_ASE_correlation
Caption: A polymorphic AluY sequence on chromosome **1**  Additional file 2: Supplementary Table 1. Source datasets used for polymorphic indel dataset generation. Supplementary Table 2. Manual verification of pMEDs reported in van de Lagemaat et. al. (2005) & list of current assemblies used for verification on the UCSC Genome Browser. Supplementary Table 3. Full list of TE subfamilies with human specific instances and their associated statistics. Supplementary Table 4. Full list of pMEIs identified from RMSs. Supplementary Table 5. LTR5_Hs pMEI consensus sequence. Supplementary Table 6. Genes analysed for pMEI and ASE correlation. Supplementary Table 7. Comparison of our RMS to frequency ranked lists from published pMEI datasets. Supplementary Table 8. Disease associated TE subfamilies and their hg19 remapping. Supplementary Table 9. Cell lines used in the study. Supplementary Table 10. Primers and oligos used in the study. Supplementary Table 11. Underlying DNA sequences of pMEIs and non-pMEI TE used for alignment

Genes (290): AAGAB ABAT ABCA6 ACSL5 ACSM3 ADARB2 ADGB AFF1 AGPAT5 AGR3 AHCTF1 AKAP11 ANK2 ANKRD10 ANTXR2 AP3B1 APBB1IP ARK2N ARSB ASIC2 ATE1 ATG10 B3GNT2 BAZ1A BHLHE40 BLOC1S5 BMPR1A BMS1 C18orf54 CACNA2D3 CADPS2 CCDC30 CCDC7 CCDC71 CCNY CCSER1 CD109 CD58 CDCA7 CDH12 CDH18 CDK14 CEBPG CECR2 CEMIP2 CERKL CHD2 CHORDC1 CHRNB3 CKAP2 CLDN12 CLEC2L CNDP2 CNTN5 COG4 CPE CPNE4 CRMP1 CRTC3 CSMD1 CSNK1G1 CWC27 DAB1 DAG1 DAPP1 DEGS1 DGKI DLD DLG2 DOCK7 DRAM1 DSE EARS2 ECE1 EDARADD EEF2 EIF2B3 ELL2 ENTREP2 EPSTI1 ESCO2 F13A1 FAM174A FAR2 FIRRM FKBP15 FMN2 FMNL2 FOXJ2 FOXK1 FRAS1 FURIN GABBR2 GCNT1 GCSH GGCT GIGYF2 GIMAP5 GNA12 GNS GPR149 GRM7 GSPT1 GTSF1 GUCY1A2 HEMK2 HERC3 HINT1 IFT80 IL2RA INCENP INSIG2 IPCEF1 ITGA1 ITGA4 ITPR2 KAT6A KCNAB1 KCNH8 KCTD2 KDM4C KIAA0825 KIF20B KIF24 KIF3B KLHL27 KPNA4 LAMA2 LANCL1 LAPTM4B LEPR LHFPL2 LHFPL3 LRP1B LYPLA1 MAGI2 MAGI3 MAN1A2 MAP3K13 MAP3K9 MAPRE2 MARCHF1 MAST2 MAX MBP MCM10 MCUB MEF2C MGAT5 MICAL3 MKI67 MOK MSH3 MTAP MYH9 NCALD NDFIP2 NDUFA10 NEDD1 NF1 NIBAN1 NLRP1 NOD1 NOL11 NSUN4 NUP155 OLA1 OPRM1 OSBPL3 OXR1 PABPC3 PAM PAN3 PBK PBRM1 PCGF5 PCNX1 PDE4B PDE4DIP PDLIM5 PDZD2 PIAS2 PIGN PKHD1L1 PKP2 PLPP1 PLXNC1 PNMA8A PPA2 PPP2R5A PRCP PRKACB PRKCE PRKG1 PRP4K PURB PXDNL QRSL1 RAB38 RAD51B RASGRP3 RC3H1 RCN1 RIPOR2 RNF169 RPA2 RPN2 RPS20 RPSA2 RPTOR RRAS2 RRP12 RSF1 RSL24D1 RSRC1 RUBCNL SDHAF3 SEC14L1 SEC63 SEMA5A SGCZ SKA1 SKA3 SKIL SLC12A8 SLC2A5 SLC44A5 SLC7A1 SMARCA2 SNTB1 SOCS5 SOX6 SP100 SPAG16 SPATA13 SPTBN1 SSBP2 ST3GAL1 STK10 STK38L STPG2 SUMF1 SV2C SYT9 SZT2 TAF1B TAFA2 TARBP1 TBC1D22B TBCA THADA THSD4 TMEM106B TMEM150C TMEM156 TMEM170B TMEM45A TNK2 TNNI3K TPD52 TRIM2 TRIM33 TRIM5 TRPC4AP TRPM3 TULP4 TWSG1 UBE2E3 UGCG UGGT1 UHMK1 VOPP1 WARS2 WBP1L WDFY4 XKR4 YTHDC2 ZC3H12C ZC3HAV1 ZFP90 ZMYND8 ZNF343 ZNF429 ZNF529 ZNF623 ZNF721 ZNF780A ZNF90 ZSCAN29 ZSCAN9
Column: 12864_2021_8085_MOESM2_ESM.xlsx-supp_table_6-Unnamed_3

Genes (369): ABCA12 ABCD2 ABCG2 ACBD6 ACER2 ACSBG2 ACSL3 ACTR3B ADAM10 ADAMTSL1 ADGRV1 ALDH1A2 ALDH1A3 ALDH3A2 ALKBH3 AMPH ANKRD13C ANKRD50 ANKS1B ANP32A ANP32B ARHGAP24 ARID5B ARL15 AS3MT ASAP2 ASTN2 ATP13A4 ATP6V0D1 ATXN7L1 BANK1 BBS9 BCAR3 BCHE BDNF BFSP2 BLCAP BMP6 BNC2 C12orf75 CA8 CACNA1A CACNA2D1 CADM2 CALCRL CAMKMT CAPRIN1 CARMIL1 CCDC15 CCNYL1 CCR3 CD5 CDH13 CDKAL1 CERS6 CFAP263 CHCHD4 CLASP2 CLDN14 CLEC6A CMAS CMSS1 CMYA5 CNOT4 CNTNAP2 COL19A1 COL24A1 COMMD7 COP1 COX7A2 CTH CTHRC1 CTNND2 CXCL12 DCK DET1 DGKG DISP1 DLC1 DNAH14 DNAH7 DNAH8 DOCK9 DPP6 DYNLRB1 ELAPOR2 ELMO1 ENOX1 EPDR1 ERBIN EXT1 EYS FAM110B FAM13A FAM168B FAM20A FAM81A FARSB FBXL2 FERMT1 FOLR3 FOXJ3 FOXO1 FOXP2 FSTL5 FXN FYN GABRB3 GALNT14 GARIN1A GASK1A GFPT2 GGACT GLCE GLIS3 GMDS GNAI1 GNG2 GNGT1 GOLM2 GPATCH2 GPC5 GPD1L GRID2 GRIN3A GRM8 GTF3C3 GTF3C6 HACD2 HACE1 HFM1 HMGB1 HOMER2 HPS3 HPSE HSD17B11 IARS2 IFT122 IFT27 IKBKB IMMP2L IMPA2 IPO5 IQCJ-SCHIP1 KCNIP1 KCNIP4 KCNMA1 KIAA1549L KIN KIT KPNA1 LCP1 LDHB LHFPL6 LRMDA LRRC69 LRRC7 LYST MACROD2 MAGI1 MAP4K4 MAPK10 MCM2 MCTP1 MEGF9 MGA MGAT4C MICAL2 MICU3 MINDY4 MISO1 MMP19 MMP20 MOXD1 MPEG1 MSRA MSS51 MTMR7 MYO10 MYO3B MYO5C MYOT NAALADL2 NABP1 NAV2 NCEH1 NCKAP5 NDRG1 NDUFA12 NEB NEDD4L NEMF NFIL3 NID2 NME7 NOL4 NPLOC4 NPR2 NRXN3 NSMCE2 NTRK2 OGFRL1 OR14I1 ORC5 OSBPL10 OSBPL1A P4HA1 PARD3 PATL1 PCDH15 PCGF6 PCM1 PCMTD1 PDE1C PDGFD PFDN4 PHF21A PITPNC1 PKHD1 PLEKHM3 POPDC1 PPARG PPM1H PPP1R13L PPP1R17 PPP2R5E PRKCA PRLR PRMT3 PRPSAP2 PRSS12 PRTFDC1 PSMD1 PTCH1 PTH2R PTPN2 PTPN9 PTPRA PTPRD PTPRJ PTPRM PTPRN2 RAB20 RALGAPB RBMS3 RBPMS RGS7 RHOB RHOU RNASEH2B RNF145 RNF38 RNGTT RPH3AL RPIA RPL17-C18orf32 RPL39L RPP40 RSPRY1 RSRC2 RWDD3 RYBP SACM1L SAMD12 SCCPDH SCHIP1 SCOC SDR42E1 SEMA3A SEMA6A SENP7 SERAC1 SERINC5 SGCD SH3BGR SIK3 SLC14A2 SLC16A9 SLC1A1 SLC2A14 SLC2A9 SLC30A7 SLC30A8 SLC36A4 SLC4A5 SLC9A2 SMG1 SMU1 SND1 SNX24 SNX25 SNX32 SOCS6 SOX5 SPATA17 SPATA7 SPEF2 SPINK5 SRFBP1 SRRM3 ST6GALNAC3 ST7 ST8SIA5 STAU1 STT3B SULF1 SUSD1 SUV39H2 SYN3 SYNPO2 SYT17 TAB2 TACSTD2 TAF13 TAF4 TBC1D5 TCOF1 TEAD1 TENM3 TFAP2B THSD7B TIPIN TKFC TM6SF1 TMEM243 TNFRSF21 TNRC6C TOR4A TOX2 TP63 TPCN1 TPK1 TPT1 TRIM9 TRPS1 TSGA10 TSN TSPO TTN TXLNB UACA UBE2QL1 UBE3D UGGT2 UGT2B7 UGT8 URI1 USH2A USP32 VAV2 VWA8 WASF1 WDR25 WDR27 XPNPEP1 XRCC4 YAE1 YES1 YTHDF3 ZBTB20 ZDHHC13 ZDHHC14 ZGRF1 ZNF341 ZNF415 ZNF443 ZNF831 ZNF845 ZSCAN18
Column: 12864_2021_8085_MOESM2_ESM.xlsx-supp_table_6-Unnamed_5

Genes (252): AAGAB ABCA8 ACBD6 ACSL3 ACVR1 AFF1 AGPAT5 AHCTF1 ALDH1A2 ALKBH3 ANKRD13C ANP32A ANTXR2 AP3B1 ARHGAP24 ARHGAP6 ARL15 ARSB ATG10 ATXN7L1 BBS9 BLCAP CA8 CAMKMT CAPRIN1 CCDC15 CCDC7 CCNY CDCA7 CDKAL1 CECR2 CERS6 CFAP263 CHD2 CHORDC1 CLDN12 CNDP2 CNOT4 CNTNAP2 COG4 COMMD7 CPED1 CPQ CRTC3 CSMD1 CSNK1G1 CTH CWC27 DAPP1 DET1 DISP1 DLC1 DLD DNAH14 DNAH8 DOCK7 DYNC1I1 DYNLRB1 ECE1 EDARADD EEF2 EIF2B3 ELL2 ELMO1 ESCO2 EYS FAM110D FAM13A FAM168B FAM184A FIRRM FOXJ3 FOXK1 FURIN GMDS GNA12 GNGT1 GNS GPATCH2 GSPT1 GTSF1 GUCY1A2 HERC3 HFM1 HMCN1 HSD17B11 IARS2 IKBKB IMMP2L INCENP INSIG2 IPCEF1 ITPR2 KAT6A KCNE3 KCNT2 KIAA0825 KIF3B KIN KLHL27 LAPTM4B LEPR LHFPL2 LRRC69 LRRC7 LYST MAGI2 MAN1A2 MAP4K4 MAPRE2 MAST2 MCM10 MEF2C MGA MGAT5B MICAL2 MICAL3 MSH3 MSRA MSS51 MYO3B NALF1 NCALD NDRG1 NDUFA12 NEB NEDD4L NF1 NME7 NOD1 NOL11 NPLOC4 NSMCE2 NSUN4 NUP155 OBSCN OLA1 OR2W3 ORC5 OSBPL3 OXR1 PARD3 PBK PCM1 PCMTD1 PDE4DIP PDLIM5 PHF21A PIAS2 PIGN PITPNC1 PKP2 PLXNC1 PPA2 PPM1H PRIM2 PRKCA PRP4K PTPN2 PTPN9 PTPRJ PURB QRSL1 RALGAPB RASGRP3 RC3H1 RELN RNF145 RNF169 RPL17-C18orf32 RPN2 RPP40 RPSA2 RPTOR RRAS2 RSF1 RSRC2 RWDD3 SCN2A SCOC SEC14L1 SERAC1 SERINC5 SH3BGR SIK3 SLC16A9 SLC30A7 SLC36A4 SLC44A5 SLC4A5 SLC9A2 SMG1 SND1 SOCS5 SOCS6 SOX5 SOX6 SPAG16 SPARCL1 SPEF2 SPTA1 SRFBP1 SSBP2 ST3GAL1 ST7 STK10 STK38L SUV39H2 SZT2 TAB2 TAF4 TARBP1 TCOF1 THADA TM6SF1 TMC5 TMEM156 TMEM243 TNRC6C TPCN1 TPK1 TRIM33 TRIM5 TRIM58 TRPC4AP TRPS1 TSN TULP4 TUSC3 TWSG1 UBE2E3 UGGT1 URI1 USP32 VOPP1 WARS2 WASF1 WDR27 XRCC4 YES1 YTHDC2 YTHDF3 ZDHHC14 ZFP90 ZFPM2 ZMYND8 ZNF341 ZNF385D ZNF429 ZNF529 ZNF623 ZNF721
Column: 12864_2021_8085_MOESM2_ESM.xlsx-supp_table_6-Unnamed_13

Genes (378): ABAT ABCA6 ABCB11 ACER2 ACSBG2 ACSL5 ACSM3 ACTR3B ACVR1C ADAM10 ADCYAP1R1 AKAP11 ALDH1A1 ALDH3A2 ANK2 ANKRD10 ANKRD50 ANKS1B ANP32B APBB1IP ARID5B ARK2N AS3MT ASAP2 ASTN2 ATE1 ATP11C ATP6V0D1 ATP7A B3GNT2 BARX1 BAZ1A BCAR3 BCHE BLOC1S5 BMP6 BMPR1A BMS1 C12orf75 C18orf54 CACNA1A CADM2 CADPS2 CALB1 CALCRL CAP2 CCDC30 CCDC71 CCNYL1 CCR3 CD109 CD5 CD58 CDH12 CDH18 CDH7 CDH8 CDK14 CEBPG CENPU CHCHD4 CHN2 CKAP2 CLASP2 CLDN14 CLEC2L CMAS CMSS1 CMYA5 COBL COL24A1 COL28A1 COL6A6 COX7A2 CPE CTHRC1 CUL4B CXorf38 DAG1 DCK DEGS1 DGKG DIAPH2 DLG2 DMD DNAH7 DOCK9 DPP6 DRAM1 DSE EARS2 EFEMP1 ENAH EXT1 F10 FAM156B FAM170A FAM174A FAR2 FARSB FBXL13 FBXL2 FER1L6 FGF13 FGF18 FHIP1A FKBP15 FMN2 FMNL2 FOLR1 FOXJ2 FOXO1 FRAS1 FSTL4 FSTL5 FXN FYN GABBR2 GABRB3 GALNT14 GARIN1A GCNT1 GCSH GGACT GGCT GIGYF2 GIMAP5 GJD2 GLCE GLIS3 GNG2 GP5 GPD1L GTF3C3 GTF3C6 HACE1 HCCS HECW1 HEMK2 HINT1 HKDC1 HMGB1 HNRNPLL HOMER2 HPD HPS3 HPSE IFT122 IFT27 IFT80 IL1RAP IMPA2 IPO5 ITGA4 ITGA8 KCNAB1 KCNH8 KCNJ6 KCTD2 KDM4C KIF20B KIF24 KIT KLHL32 KPNA1 KPNA4 LAMA2 LAMB4 LANCL1 LCP1 LDHB LRP2 LYPLA1 MAGI1 MAGI3 MAMLD1 MAOB MAP3K9 MAPK10 MAX MCM2 MDGA2 MECOM MEGF9 MGAT5 MICU3 MISO1 MITF MKI67 MMP19 MOK MPEG1 MTUS2 MYCT1 MYH9 MYO10 MYOM3 NAALADL2 NABP1 NAV2 NCEH1 NDFIP2 NDRG2 NDUFA10 NEDD1 NELL2 NEMF NFIL3 NHSL2 NID2 NLRP1 NOS1AP NPAS3 NPR2 NYNRIN OCRL OGFRL1 OR5B12 OSBPL10 OSBPL1A P4HA1 PABPC3 PACRG PAM PAN3 PATL1 PBRM1 PCDH10 PCGF5 PCGF6 PDE1A PFDN4 PKD1L1 PKHD1 PKHD1L1 PLCH1 PLEKHM3 PLSCR4 POLA1 POPDC1 PPP1R13L PPP2R5A PPP2R5E PRCP PRKACB PRKCE PRMT3 PRPSAP2 PRTFDC1 PSMD1 PTCH1 PTH2R PTPRA PTPRM RAB20 RAB38 RAD51B RBMX2 RBPMS RCN1 RHOB RNASEH2B RNF38 RNGTT RPA2 RPH3AL RPIA RPL39L RPS20 RRP12 RSL24D1 RSPRY1 RSRC1 RYBP SACM1L SCCPDH SCG2 SDR42E1 SEC63 SEMA3A SEMA3E SENP7 SH3BP4 SKA1 SKA3 SKIL SLC12A8 SLC26A7 SLC27A6 SLC2A14 SLC2A5 SLC2A9 SLC30A10 SLC30A8 SLC7A1 SLC9A6 SMARCA2 SMU1 SNX24 SNX25 SP100 SPATA13 SPATA7 SPINK5 SPTBN1 SRRM3 ST6GALNAC3 ST8SIA5 STAU1 STK39 STT3B STXBP5L SUMF1 SUN3 SUPT20HL2 SUSD1 SYN3 SYT14 SYTL5 TAF13 TAF1B TBC1D2 TBC1D22B TBC1D5 TBCA TCF7L1 TEAD1 THSD4 TIPIN TMEM106B TMEM170B TMEM178B TMEM45A TNFRSF21 TNK2 TNNI3K TOR4A TP63 TPD52 TPT1 TRDN TRHDE TRIM2 TRIM67 TRIM9 TSGA10 TSPAN10 TSPO TXNRD3 UBE3D UGCG UGGT2 UGT8 UHMK1 UNC5D VAV2 VWA8 WBP1L WDFY4 WDR25 WSCD1 XIRP2 XPNPEP1 ZBTB20 ZC3H12C ZC3HAV1 ZDHHC13 ZNF343 ZNF415 ZNF443 ZNF521 ZNF711 ZNF780A ZNF845 ZNF90 ZSCAN18 ZSCAN29 ZSCAN9
Column: 12864_2021_8085_MOESM2_ESM.xlsx-supp_table_6-Unnamed_15

Paper: PMC8567694
